Paper: PMC12534271
Gene lists read by software from the paper's tables and supplementary files (Rummagene). Names were converted to human gene symbols, whatever the organism studied; row order is not kept.

Column: 125_2025_Article_6495.nxml-Table_2-Gene_regiona
Genes (14): WFS1 EIF2S3 ONECUT1 TARS2 PDIA6 KCNJ11 GATA6 FICD CNOT1 ZNF808 NARS2 LRBA YIPF5 RFX6
